Source: Rummagene, which extracts columns of genes from supplementary tables. Genes are given as human symbols even where the study used another organism, and not in the table's order.

Genes (1312): AAAS, AAK1, ABCA2, ABCA5, ABCA7, ABCF1, ABCF3, ABITRAM, ABL2, ABLIM1, ACAA1, ACACB, ACAD11, ACAD9, ACAP1, ACER3, ACOT9, ACSL1, ACSL3, ACSL4, ACVR1B, ADAM17, ADAM8, ADAM9, ADAP1, ADAP2, ADCYAP1R1, ADHFE1, ADM, AGAP5, AGAP6, AGFG1, AGK, AGO3, AGPAT2, AGTRAP, AIMP2, AKIRIN2, ALG10, ALG9, ALOX5, ALPK1, ANAPC1, ANAPC13, ANKRD36, ANKRD36B, ANKRD36C, ANP32D, ANTKMT, ANTXRL, ANXA1, ANXA3, AP3S1, APMAP, APOBEC3B, APOBEC3C, APOBEC3D, APOC1, APOL3, ARAP1, ARFGAP3, ARFIP1, ARG1, ARHGAP12, ARHGAP19, ARHGAP27, ARHGEF18, ARHGEF3, ARHGEF40, ARHGEF6, ARHGEF9, ARID2, ARID5A, ARL11, ARL4C, ARL6IP5, ARL8A, ARLN, ARPC1A, ARPC2, ARPC3, ARPC4, ARPC4-TTLL3, ARPC5, ASAH1, ASGR2, ASPH, ATF6, ATF7IP, ATF7IP2, ATG16L1, ATG2B, ATG3, ATIC, ATL3, ATM, ATP11A, ATP11B, ATP6V0A2, ATP6V1C1, ATP8B2, ATP9B, ATR, B3GNT5, BABAM2, BANP, BAZ1A, BBS2, BCAN, BCAS3, BCL10, BCL2A1, BCL9L, BCLAF3, BCOR, BDP1, BICD2, BIN3, BIRC3, BIRC5, BIVM-ERCC5, BKGD, BLTP3B, BMF, BMI1, BNIP2, BNIP3, BORCS7, BRI3, BRWD1, BSCL2, BST1, BTN3A1, BTN3A3, BUB1, BUB3, BUD31, C18orf32, C19orf47, C1GALT1C1, C1RL, C2CD5, C3orf62, C4orf46, C6orf120, C7orf25, C9orf72, CA4, CA5B, CAB39, CABIN1, CAMK4, CAMKK2, CAMP, CAP1, CAPG, CAPZA2, CARF, CARS1, CASD1, CASP4, CASP5, CBARP, CBLB, CBX4, CCAR2, CCDC112, CCDC126, CCDC14, CCDC32, CCDC69, CCDC71L, CCDC88B, CCDC88C, CCND2, CCPG1, CCR1, CCR7, CD163, CD164, CD177, CD2, CD226, CD247, CD27, CD28, CD300E, CD3D, CD3E, CD3G, CD4, CD40LG, CD47, CD48, CD5, CD55, CD58, CD59, CD6, CD63, CD84, CD96, CDC14A, CDC25B, CDC42EP3, CDC42SE2, CDIP1, CDK13, CDKN2D, CDRT15L2, CDT1, CEACAM1, CEACAM21, CEACAM5, CEBPA, CEBPB, CEBPD, CEBPZ, CEMIP2, CENPC, CENPM, CEP120, CEP290, CEP95, CEPT1, CES1, CES4A, CFAP45, CGAS, CHD2, CHD3, CHD4, CHIA, CHIC2, CHMP1B, CHMP2B, CHMP7, CHUK, CIRBP, CISD3, CKAP2, CKLF, CKLF-CMTM1, CLCC1, CLDN34, CLEC2D, CLEC4D, CLEC5A, CLIC1, CLINT1, CLIP1, CLK1, CLN3, CLOCK, CMTM1, CMTM3, CMTM6, CNEP1R1, CNIH1, CNIH4, CNOT10, CNOT6L, CNTRL, COG1, COG5, COLGALT1, COPB1, COQ8B, COX11, CPSF7, CR1, CR1L, CREBL2, CRK, CSDE1, CSK, CSNK2A1, CSRNP1, CST7, CTAG1B, CTC1, CTSZ, CUX1, CXCL1, CXCL16, CXCR4, CXCR6, CXorf49B, CYFIP2, CYREN, CYRIB, CYTH4, DAGLB, DAPP1, DBP, DCAF1, DCAF11, DCAF16, DCAF17, DCLRE1B, DCP2, DCTN2, DCTN6, DDAH2, DDB1, DDHD1, DDHD2, DDI2, DDX19A, DDX19B, DDX24, DDX47, DDX59, DDX6, DDX60L, DEGS1, DENND10, DENND2D, DENND4C, DERL1, DES, DET1, DEXI, DFFA, DGKA, DGKD, DHRS13, DHRS7, DIDO1, DISC1, DMRTC2, DMTF1, DMXL2, DNA2, DNAJA3, DNAJB11, DNAJC11, DNAJC14, DNAJC16, DNASE1L1, DNTTIP1, DOCK10, DOCK9, DOK3, DOP1A, DPH3, DPM1, DPP4, DPY19L1, DRAM2, DROSHA, DTNB, DUSP22, DUT, DVL3, DYNLT1, DYSF, EBLN2, ECE1, ECT2, EDEM2, EDN2, EDRF1, EEF2, EEIG1, EFHD2, EGLN1, EHBP1L1, EIF1AD, EIF2AK2, EIF2D, EIF3B, EIF4E3, EIF4G1, EIF4G3, ELANE, ELP1, ELP2, ELP3, EMC7, EML4, ENDOV, ENOSF1, EPB41L2, ERAP1, ERCC5, ERLIN1, ESS2, ESYT1, ETS1, ETS2, EVL, EXOC3L4, EXOC6, EXOSC4, F5, FAM111A, FAM177A1, FAM193B, FAM217B, FAM234A, FAM32A, FAR1, FBXL3, FBXL5, FBXO21, FBXO41, FCAR, FCGR1A, FCMR, FCRL3, FETUB, FFAR2, FGD4, FGF22, FGF8, FIP1L1, FKBP5, FLOT1, FLOT2, FLT3LG, FNBP4, FNDC3B, FNIP1, FOSL2, FOXP1, FOXP3, FRAT1, FRAT2, FRMD8, FUBP1, FUBP3, FUS, FUT7, G3BP1, G3BP2, GABBR1, GABPB2, GADD45A, GADD45B, GALNT4, GAS7, GASK1B, GATA3, GATD1, GBP4, GCA, GCLM, GCOM1, GCSAM, GFER, GK, GK2, GK3, GLCCI1, GLG1, GLOD4, GLRX, GLS, GLTP, GMFB, GMIP, GMPR2, GNAI3, GNB2, GNB4, GNG10, GNG5, GNG5B, GNPAT, GNS, GOLGA4, GOLGA7, GOLGA8B, GPATCH8, GPHRB, GPR160, GPR174, GPR18, GPR21, GPR27, GPS1, GPSM3, GRAMD1A, GRAP2, GRB10, GRB2, GTF2I, GTPBP8, GYG1, GZMM, H2BC18, H3-3A, H3C6, H4C5, HADHB, HAPSTR1, HAUS4, HCFC1R1, HCK, HDAC1, HDAC4, HDLBP, HEATR1, HEATR5B, HELZ, HERC1, HERPUD2, HGF, HHEX, HIPK3, HK3, HLTF, HLX, HMGB2, HMOX1, HMOX2, HNMT, HNRNPA1, HNRNPCL1, HNRNPH1, HP1BP3, HPGD, HPR, HPSE, HRH2, HSF2, HSP90AB1, HSPA1A, HSPA6, HSPA9, HTRA2, HUWE1, HYAL2, HYCC2, IARS1, IDH1, IDI1, IFNAR1, IFNGR1, IFNGR2, IK, IKBIP, IKBKE, IKZF1, IKZF3, IL10RB, IL11RA, IL18BP, IL18R1, IL2RB, IL32, IL4R, IL7R, ILF3, IMPDH1, INO80, INPP4A, INPP4B, INPP5B, INTS4, INTS8, INTS9, IPCEF1, IPO5, IRAG1, IRAK4, IRF2BPL, IRF5, IRF7, ISCA2, ITGAM, ITGB1BP2, ITK, ITPRID2, ITPRIP, ITSN2, JADE2, JAK2, JAK3, JUNB, KANSL1L, KANSL2, KARS1, KAT6B, KAT7, KATNBL1, KBTBD2, KBTBD4, KCNA3, KCTD2, KCTD7, KDM1A, KDM2B, KDM4C, KIF1B, KIF2A, KIF3C, KIR2DL4, KLHL2, KLHL8, KLRG1, KMT2A, KMT2B, KREMEN1, KRT36, KRTAP19-5, LACTB, LAMTOR1, LAMTOR5, LANCL1, LAPTM4A, LAS1L, LAT, LAT2, LAX1, LBH, LCK, LDHB, LEF1, LEPROTL1, LGALS1, LIG4, LILRA5, LILRA6, LILRB3, LILRB4, LIMA1, LIMK2, LIX1L, LMAN1, LMNB1, LMO4, LONP2, LPIN1, LRBA, LRG1, LRP1, LRPPRC, LRRFIP2, LTA4H, LTBR, LY75, LY9, LY96, LYN, LYPLA1, LYRM1, LYSMD3, MADD, MAEA, MAGED1, MAP3K1, MAP3K4, MAP3K8, MAPK11, MAPK14, MARCHF5, MARCHF6, MARCKS, MAT2A, MBD2, MBNL1, MBNL2, MCCC1, MCEMP1, MCMBP, MCTP1, MCTP2, MDN1, MED31, MEF2A, MEI1, MEPCE, MESP1, METTL9, MFF, MFSD8, MGA, MGAT1, MICAL1, MIDN, MILR1, MKI67, MKNK1, MKRN1, MLLT10, MMADHC, MMD, MORC2, MOSPD2, MPI, MPO, MPRIP, MRNIP, MRPL2, MRPS18B, MRPS27, MRPS5, MSL3, MTERF4, MTMR11, MTMR2, MTMR6, MTR, MTRF1, MXD3, MYCBP2, MYL12A, MYNN, MYO9A, NAA25, NAALADL1, NAB1, NABP1, NAIP, NANS, NAT1, NBEAL2, NBPF14, NCAPD3, NCLN, NCOA4, NCOR2, NDST2, NDUFA10, NDUFAF7, NDUFB3, NEDD1, NEK1, NELL2, NEMP1, NEU1, NFATC2, NFATC3, NFE2L2, NFIL3, NFKBIA, NFKBIZ, NFX1, NIBAN1, NIPA2, NIPAL3, NIPSNAP1, NKRF, NKTR, NLRC4, NLRP3, NMI, NOL3, NOL9, NOLC1, NOMO3, NOP56, NOP58, NPAT, NPEPL1, NPIPB5, NPTN, NQO2, NR1D2, NUB1, NUCLEOLIN, NUDT16, NUDT22, NUMA1, NUMB, NUP155, NUP160, NUP205, NUP210, NUP42, NUP93, OAT, OGFOD1, OGFR, OLR1, OPRL1, OR1L6, ORC4, ORC5, OSBPL11, OSBPL3, OSTM1, OTUD4, OTULINL, OXNAD1, P2RY10, P4HA1, PA2G4, PABIR1, PABIR2, PABPC1, PABPC3, PABPC4, PAFAH2, PANK2, PARG, PARN, PARP15, PATJ, PAXIP1, PBX3, PCBP2, PCM1, PCMTD2, PCNX2, PCNX4, PCSK7, PDCD11, PDCD4, PDE4DIP, PDE7A, PDXK, PEBP1, PERM1, PET117, PEX1, PEX26, PFKFB2, PFKFB3, PFKFB4, PGK1, PGLS, PGM2, PGS1, PHACTR4, PHF10, PHF14, PHF21A, PHTF1, PIK3AP1, PIK3IP1, PIK3R1, PIP4K2A, PKDCC, PKMYT1, PKNOX1, PLA2G4C, PLBD1, PLCB3, PLCG1, PLEKHA1, PLIN3, PLK3, PLSCR1, PMF1, PMF1-BGLAP, PMS2, POC1B-GALNT4, POFUT4, POLG2, POLR3E, POMP, POR, PPHLN1, PPIAL4C, PPID, PPIH, PPP1R12A, PPP1R15B, PPP1R3B, PPP1R3D, PPP2R1B, PPP2R2A, PPP2R5A, PPP2R5C, PPP3CC, PPP4R1, PPWD1, PRCP, PRDM2, PREPL, PRF1, PRKACB, PRKCD, PRKCH, PRKCQ, PRMT2, PROK2, PRPF4, PRPS1, PRR13, PRRG4, PSIP1, PSMA6, PSTPIP2, PTAR1, PTEN, PTK2, PTPN12, PTPN2, PTPN4, PTPRE, PTPRF, PTTG1IP, PVRIG, PXK, PXN, PYGL, PYHIN1, QPCTL, RAB1A, RAB24, RAB2A, RAB33B, RAB35, RAB36, RAB43, RAB5IF, RABAC1, RABGEF1, RAD23B, RALB, RALGAPA2, RALGAPB, RAPGEF6, RASA2, RASGRP1, RASL11A, RB1, RBBP7, RBIS, RBL2, RBM12, RBM26, RBM7, RBMS1, RBMX, RBPJ, RCAN3, RCBTB2, RCOR3, RCSD1, RELT, RETREG3, RFTN1, RGPD8, RGS18, RGS19, RHOF, RHOH, RHOT1, RINT1, RIPK3, RIPOR2, RIT1, RMDN3, RNASE1, RNASEL, RNF141, RNF146, RNF149, RNF167, RNF170, RNF213, RNF216, RNF24, RNFT1, ROCK1, ROPN1L, RPA1, RPS4X, RPS6KA5, RRM1, RRN3, RSBN1, RTN4, RTTN, RUNX1T1, RUVBL1, S100A4, S100A6, S100A9, S1PR1, S1PR4, SAMD3, SAMD8, SAMSN1, SAP30, SAP30L, SARAF, SAT1, SATB1, SBNO2, SCAF8, SCAMP3, SCARB2, SCML4, SCO2, SCPEP1, SDE2, SDF2, SELENOT, SEMA4B, SEPHS2, SEPTIN1, SEPTIN11, SEPTIN12, SEPTIN6, SEPTIN9, SERINC5, SERPINB1, SERTAD3, SETX, SF3A2, SF3B3, SFI1, SFT2D1, SFXN5, SGK1, SH2D2A, SH3GLB1, SHPRH, SHTN1, SIDT1, SIN3A, SIPA1L2, SIRPA, SLAIN1, SLAMF6, SLC12A9, SLC16A3, SLC16A6, SLC22A1, SLC25A24, SLC25A28, SLC25A40, SLC25A44, SLC26A1, SLC26A8, SLC29A2, SLC2A14, SLC2A3, SLC30A5, SLC31A2, SLC35E2B, SLC36A4, SLC37A3, SLC38A1, SLC39A1, SLC46A3, SLC49A4, SLC4A7, SLC67A2, SLC7A6, SLC9D1, SLFN5, SMARCA2, SMARCC2, SMPD2, SMPDL3A, SNRNP200, SNRNP25, SNRNP27, SNRPD2, SNX10, SNX14, SOCS3, SORT1, SOS1, SPAST, SPI1, SPN, SPOCK2, SPPL2A, SPTAN1, SPTLC2, SQOR, SRPK1, SRSF11, SRSF8, SS18L1, SSH1, ST3GAL1, ST3GAL4, ST6GAL1, ST8SIA4, STAB1, STARD3NL, STAT4, STAT5B, STN1, STRN, STT3A, STX10, STX11, STX12, STX17, STX7, STYX, SULT1B1, SUMF2, SUPT16H, SUPV3L1, SWSAP1, SYCP2, SYF2, SYNE2, SYNGR2, SYNRG, SYTL2, TAB1, TAMM41, TANK, TARS3, TAS2R30, TASL, TASOR2, TBC1D10B, TBC1D2, TBC1D26, TBCK, TBL1XR1, TC2N, TCAIM, TCF7, TCTN3, TDP1, TENT4A, TEP1, TERT, TESPA1, TFE3, TGFBR1, TGFBR3, THADA, THOC1, THOC5, TIFA, TIMM23B, TIMP2, TIPARP, TIRAP, TJP2, TLE5, TLR1, TLR2, TLR4, TLR5, TLR6, TLR8, TMBIM4, TMEM106B, TMEM116, TMEM144, TMEM150B, TMEM161B, TMEM165, TMEM167A, TMEM167B, TMEM203, TMEM209, TMEM216, TMEM248, TMEM260, TMEM263, TMEM39A, TMEM40, TMEM50B, TMEM59, TMEM63A, TMEM70, TMPRSS2, TNFRSF25, TNFSF10, TNFSF13B, TNIK, TNRC6A, TNRC6B, TNRC6C, TOM1L2, TOR2A, TP53, TP53BP1, TP53I11, TPD52L2, TPP2, TPRN, TRAF1, TRAF3, TRAF5, TRANK1, TRAPPC10, TRAT1, TRERF1, TRIB1, TRIM24, TRIM25, TRIM27, TRIM8, TRIQK, TRMT1L, TRMT2B, TRRAP, TSC1, TSEN34, TSN, TSPAN2, TSPO, TSPYL1, TSPYL4, TTC13, TTC17, TTC3, TTLL5, TTN, TUBB, TUBB3, TUBGCP5, TUFT1, TUT4, TXK, TXNIP, TXNRD1, U2AF1, UBA3, UBASH3A, UBE2D1, UBE2J1, UBE2L3, UBE2W, UBL5, UBN2, UBR1, UBXN2B, UFD1, UGCG, UHRF2, ULK1, UPP1, UQCC1, URGCP, USP11, USP24, USP28, USP36, USP37, USP42, USPL1, UTRN, VAMP1, VAMP3, VAPA, VASP, VAV1, VAV3, VBP1, VCAN, VIM, VOPP1, VPS13A, VPS41, VSIG1, VTA1, WDFY3, WDR3, WDR33, WDR73, WDR75, WDR76, WDR81, WDR82, WSB1, WWP1, XPO6, YIPF1, YKT6, YLPM1, ZAP70, ZBED5, ZBTB4, ZBTB40, ZC3H14, ZC3H4, ZCCHC7, ZDHHC17, ZDHHC20, ZFP36L2, ZFYVE16, ZKSCAN8, ZMAT1, ZMPSTE24, ZMYM6, ZMYND11, ZMYND8, ZNF112, ZNF227, ZNF230, ZNF267, ZNF281, ZNF286A, ZNF3, ZNF337, ZNF382, ZNF396, ZNF41, ZNF438, ZNF485, ZNF507, ZNF512, ZNF548, ZNF664, ZNF740, ZNF75A, ZNF784, ZNF827, ZNF875, ZRSR2, ZSCAN16, ZSCAN25, ZZZ3
Column: NIHMS1871387-supplement-4.xlsx-9_GroupSexInter_PerGene_Lists-STable_9_Group_Sex_Interaction_Per-Gene_List_Membership_and_Statistics
Caption: genes was 774 genes (Deep ICH DEGs; hereafter called DeepPerGene) (Fig. 1A; SFigure 2A; **STable 1A**)

Paper: PMC10019834 (part 2 of 2)
